Source: Rummagene, which extracts columns of genes from supplementary tables. Genes are given as human symbols even where the study used another organism, and not in the table's order.

Genes (97): ADORA2A, EPHX1, TP53, CYP19A1, NQO1, GNB3, TXNRD2, HTR2A, IFNL3, CYP3A5, APOE, PTGS1, SLCO1B1, FKBP5, OPRD1, LTC4S, SLC28A3, ATM, CYP2C9, TCF7L2, HTR1A, FCGR3A, RYR1, C11orf65, CYP4F2, C8orf34, CYP2B6, ADRB2, GP1BA, GGCX, ERCC1, EGFR, CBR3, UGT1A1, CFTR, KIF6, F5, MTRR, FLT3, CYP2A6, CCHCR1, PTGFR, COMT, CHRNA3, HAS3, CYP3A4, DRD2, ALDH2, CYP2C19, LPA, CACNA1S, CETP, NT5C2, HMGCR, SEMA3C, SLC6A4, YEATS4, CRHR2, UMPS, FDPS, APOA5, ADD1, CES1, G6PD, TANC1, FCGR2A, DYNC2H1, DPYD, COL22A1, UGT1A9, ATIC, NAT2, OPRM1, CRHR1, CHRNB2, GSTP1, XRCC1, EGF, VDR, KCNJ11, NUDT15, ENOSF1, CALU, SOD2, ANKK1, MC4R, UGT1A4, CEP72, CYP2C8, HTR2C, TYMS, VKORC1, PNPLA3, SCN1A, CYP2D6, MTHFR, XPC
Column: pgen.1009323.s010.xlsx-工作表1-Gene_refGene; pgen.1009323.s010.xlsx-工作表2-Gene_refGene
Caption: deleterious, including 475 (89.5%) missense variants and 56 (10.5%) LoF variants (S6 Fig and **S9 Table**)  List of 531 rare, deleterious variants identified in this study.(XLSX)  Click here for additional data file

Genes (19): CYP2C9, UGT1A1, CACNA1S, CYP2C19, G6PD, CYP4F2, VKORC1, IFNL3, CYP2D6, RYR1, CFTR, HLA-A, SLCO1B1, DPYD, NUDT15, TPMT, CYP2B6, HLA-B, CYP3A5
Column: pgen.1009323.s003.xlsx-工作表1-Unnamed_1
Caption: in a list of 133 actionable pharmacogenetic variants and HLA alleles in 19 genes (**S2 Table**)  List of the 133 actionable pharmacogenetic variants/alleles.# Call rate refers to the % of samples having coverage ≥8X in the exome sequencing cohort. ADR, adverse drug reaction; PK, pharmacokinetics.(XLSX)  Click here for additional data file

Genes (18): ATIC, ANKK1, APOE, CETP, CES1, ADD1, C11orf65, CBR3, ALDH2, C8orf34, CALU, CACNA1S, CEP72, ADORA2A, APOA5, ADRB2, ATM, CCHCR1
Column: pgen.1009323.s004.xlsx-Sheet1-Table_S3_List_of_the_108_high_confidence_pharmacogenes
Caption: selected, resulting in a list of 108 genes that were considered “high confidence pharmacogenes” (**S3 Table**)  List of the 108 high confidence pharmacogenes.(XLSX)  Click here for additional data file

Genes (18): CYP2C19, CYP3A5, CRHR2, CHRNB2, COQ2, CRHR1, COMT, CYP2D6, CHRNA3, CYP3A4, CHRNA5, CYP2B6, CYP2C8, CFTR, CYP19A1, CYP2A6, COL22A1, CYP2C9
Column: pgen.1009323.s004.xlsx-Sheet1-Unnamed_1

Genes (18): EPHX1, DRD2, G6PD, DPYD, CYP4F2, FLT3, GGCX, EGF, EGFR, FCGR2A, FDPS, FCGR3A, ERCC1, FKBP5, ENOSF1, DYNC2H1, GNB3, F5
Column: pgen.1009323.s004.xlsx-Sheet1-Unnamed_2

Genes (18): MC4R, GSTP1, LTC4S, IFNL4, HTR2A, GP1BA, KIF6, KRAS, LPA, HMGCR, HTR2C, GRIK4, ITPA, IFNL3, KCNJ11, HTR1A, GSTM1, HAS3
Column: pgen.1009323.s004.xlsx-Sheet1-Unnamed_3

Genes (18): NEDD4L, NUDT15, MTRR, SEMA3C, PNPLA3, SCN1A, SLC28A3, PRKCA, NAT2, OPRD1, PTGS1, PTGFR, NQO1, NT5C2, MTHFR, RYR1, OPRM1, SLC6A4
Column: pgen.1009323.s004.xlsx-Sheet1-Unnamed_4

Genes (18): XPC, VDR, XRCC1, TP53, SOD2, UGT1A4, TANC1, UGT2B10, TNF, SLCO1B1, YEATS4, TXNRD2, UGT1A1, UGT1A9, TYMS, TCF7L2, VKORC1, UMPS
Column: pgen.1009323.s004.xlsx-Sheet1-Unnamed_5

Genes (13): UGT1A1, CYP2D6, CYP2C9, IFNL3, SLCO1B1, CYP3A5, NUDT15, CFTR, TPMT, G6PD, CYP2C19, CYP4F2, CYP2B6
Column: pgen.1009323.s006.xlsx-工作表1-Table_S5_Actionable_pharmacogenetic_variants_identified_in_the_Hong_Kong_Chinese_exome_sequencing_cohort
Caption: all four HLA alleles were identified, accounting for 15 genes and 44 implicated drugs (**S5 Table**)  Actionable pharmacogenetic variants identified in the Hong Kong Chinese exome sequencing cohort.# Call rate refers to the % of samples having coverage ≥8X in the exome sequencing cohort. ^ *4, *10, *36, *47, *49, *54, *56, *57, *69, *72, *99, *100, *101, *114. AFHK, allele frequency in Hong Kong; LoF, loss-of-function; NSAID, non-steroidal anti-inflammatory drug (includes celecoxib, ibuprofen, and piroxicam); SSRI, selective serotonin reuptake inhibitor (includes citalopram, escitalopram, and sertraline);TCA, tricyclic antidepressant (includes amitriptyline, clomipramine, doxepin, imipramine, and trimipramine).(XLSX)  Click here for additional data file

Paper: PMC7891783
